Paper: PMC3228787
Gene lists read by software from the paper's tables and supplementary files (Rummagene). Names were converted to human gene symbols, whatever the organism studied; row order is not kept.

Column: pcbi.1002256.s001.xlsx-Human_Muscle_Reference_Regions-ID
Caption: muscle reference set (a portion of this set was described in [15]; listed in **Dataset S1**)  Contains the detailed list of the genomic regions tested.(XLSX)  Click here for additional data file
Genes (22): MYOD1 DES ACTC1 CHRNB1 SCN4A MYH3 SLC2A4 CHRNG TNNI1 MEF2C DMD ACTA1 MYH6 MYH7 TNNC1 MB MYL1 ALDOA CHRNE CKM MYL4 MYOG

Column: pcbi.1002256.s001.xlsx-Orig_Muscle_Reference_Regions-Gene
Caption: muscle reference set (a portion of this set was described in [15]; listed in **Dataset S1**)  Contains the detailed list of the genomic regions tested.(XLSX)  Click here for additional data file
Genes (14): MYOG ALDOA ACTA1 MYH6 DES DMD MYF6 MYH3 MEF2C MYH7 ACTC1 MYOD1 MYL1 MYL4

Column: pcbi.1002256.s001.xlsx-General_Non-MT_CRMs-Gene
Caption: muscle reference set (a portion of this set was described in [15]; listed in **Dataset S1**)  Contains the detailed list of the genomic regions tested.(XLSX)  Click here for additional data file
Genes (5): MNAT1 TTC28 IKZF3 FTO MYT1L

Column: pcbi.1002256.pdf-0-Unnamed_2
Genes (15): TBX15 RREB1 ZEB2 SMYD1 TBC1D1 TPM2 TNNT2 CABIN1 DPP3 ALPK3 SETBP1 INPPL1 NFIC GYS1 CCND3
